Paper: PMC6206058
Gene lists read by software from the paper's tables and supplementary files (Rummagene). Names were converted to human gene symbols, whatever the organism studied; row order is not kept.

Column: 41421_2018_59_MOESM5_ESM.xlsx-uncultured-Unnamed_6
Caption: expression of ITGA2B (CD41), PLEK and PF4. More data are displayed in Supplementary Table **S4**  Supplementary information, Table S4
Genes (1043): ABTB1, ACAA2, ACSL1, ACTB, ACTG1, ACTN1, ACTR2, ACTR3, ACY3, ADA, ADA2, ADGRE5, ADGRG3, ADISSP, AGTRAP, AHNAK, AIF1, AK2, AKAP19, AKAP9, AKR1B1, AKR1C1, ALDH1A1, ALDH2, ALDOA, ALOX5, ALOX5AP, ALPL, AMD1, ANAPC11, ANAPC16, ANKRD28, ANP32A, ANP32B, ANPEP, ANXA1, ANXA11, ANXA2, ANXA3, ANXA5, AOAH, AP1S2, AP2B1, AP2S1, APEX1, APLP2, APMAP, APOBEC3A, APOC1, ARG1, ARHGAP30, ARHGAP9, ARHGDIB, ARL2, ARL6IP1, ARL6IP5, ARLN, ARMH1, ARPC1B, ARPC2, ARPC3, ARPC4, ARPC5, ARRB2, ASAH1, ASF1B, ATF4, ATF7IP2, ATG3, ATP1B3, ATP5F1A, ATP5F1B, ATP5F1E, ATP5MC1, ATP5MC2, ATP5MC3, ATP5MK, ATP5PF, ATP6AP2, ATP6V0B, ATP6V0D1, ATP6V0E1, ATP6V1B2, ATP8B4, AURKB, AZU1, BANF1, BANK1, BASP1, BAZ1A, BCL2A1, BCLAF1, BEX1, BEX3, BEX4, BID, BIN2, BIRC3, BLOC1S1, BLVRA, BLVRB, BPI, BRD2, BRI3, BSG, BST1, BTG1, BTK, BUB3, C12orf57, C19orf38, C1orf162, C5AR1, CA2, CACYBP, CALCOCO2, CALHM6, CALM1, CALM2, CALM3, CALR, CAMP, CAMTA1, CANX, CAP1, CAPG, CAPNS1, CAPZA2, CAPZB, CARD16, CARD19, CASP1, CASP3, CAT, CAVIN2, CBX3, CCDC34, CCND3, CCNDBP1, CCPG1, CCT2, CCT4, CCT5, CCT6A, CCT7, CD14, CD151, CD164, CD177, CD24, CD34, CD37, CD4, CD44, CD48, CD52, CD53, CD55, CD63, CD68, CD69, CD74, CD79A, CD79B, CD82, CD83, CD9, CDA, CDC123, CDC42, CDK1, CDK4, CDK5RAP3, CDKN1A, CDKN2D, CEACAM1, CEACAM4, CEBPD, CELF2, CENPU, CENPW, CFD, CFL1, CFLAR, CFP, CHCHD2, CHMP1B, CHMP2A, CIAO2A, CIRBP, CKAP4, CKLF, CKS1B, CKS2, CLEC11A, CLEC12A, CLEC2B, CLEC7A, CLIC1, CLK1, CLNS1A, CLU, CMAS, CMTM2, CMTM5, CMTM6, CNBP, CNN2, CNPY3, CNRIP1, CNTRL, COA4, COMMD4, COMMD6, CORO1A, COTL1, COX17, COX6C, COX8A, COXFA4, CPA3, CPPED1, CPVL, CRBN, CREG1, CRHBP, CSF1R, CSF2RB, CSF3R, CSK, CST3, CST7, CSTA, CSTB, CTNNBL1, CTSA, CTSB, CTSC, CTSD, CTSG, CTSH, CTSS, CXCL16, CXCL3, CXCL8, CXCR4, CYBA, CYBB, CYCS, CYP4F3, CYRIB, CYSTM1, CYTIP, CYTL1, DAD1, DAZAP2, DBNL, DCTPP1, DDIT3, DDIT4, DDX1, DDX21, DDX24, DDX39A, DDX5, DEFA3, DEK, DENND10, DHRS7, DKC1, DNAJA1, DNAJC15, DNAJC8, DNAJC9, DNPH1, DNTT, DOK2, DRAM2, DRAP1, DSTN, DTD1, DUSP1, DUSP6, DUT, DYNC1I2, DYNLL1, DYSF, EEF1B2, EEF1D, EEF2, EGFL7, EIF2S1, EIF2S2, EIF3A, EIF3E, EIF3J, EIF3K, EIF3M, EIF4EBP1, EIF4G2, EIF5, EIF5B, ELANE, ELOC, EMB, EMP3, ENO1, ERCC1, EREG, ERH, ERP29, ERP44, EVI2A, EVI2B, EWSR1, EXOSC8, EZR, F13A1, FABP5, FADS1, FADS2, FAM178B, FBL, FBXL5, FBXO7, FCAR, FCER1A, FCER1G, FCER2, FCGR2A, FCGR3A, FCGR3B, FCGRT, FCN1, FDPS, FEN1, FERMT3, FFAR2, FGL2, FGR, FHL1, FKBP1A, FKBP2, FLNA, FLOT1, FLOT2, FOS, FOSB, FPR1, FTH1, FYB1, G0S2, G6PD, GABARAPL2, GADD45GIP1, GATA1, GATA2, GBP4, GCA, GGH, GLIPR1, GLIPR2, GLO1, GLRX, GLUL, GMFG, GNAI2, GNAI3, GNG11, GNS, GOLGB1, GP9, GPR183, GPSM3, GPX1, GPX4, GRB2, GRINA, GRK2, GRK6, GRN, GSDMD, GSN, GSTK1, GSTO1, GSTP1, GYG1, GYPC, H2AZ1, H2AZ2, H2BC21, HADH, HAT1, HBA2, HBB, HBD, HCK, HCLS1, HCST, HDAC2, HDC, HEBP1, HEMGN, HERPUD1, HIGD1A, HIGD2A, HINT1, HK3, HLA-A, HLA-B, HLA-C, HLA-DMA, HLA-DMB, HLA-DPA1, HLA-DPB1, HLA-DQA1, HLA-DQB1, HLA-DRA, HLA-DRB1, HLA-DRB5, HLA-E, HLA-F, HMGA1, HMGB1, HMGB2, HMGN1, HMGN2, HMGN3, HMOX1, HNRNPA1, HNRNPA1L3, HNRNPA2B1, HNRNPA3, HNRNPK, HNRNPM, HNRNPR, HOPX, HP, HPGDS, HPRT1, HSBP1, HSP90AA1, HSP90AB1, HSP90B1, HSPA1A, HSPA5, HSPA8, HSPB1, HSPD1, HSPE1, ICAM2, ICAM3, ID1, ID2, ID3, IDH2, IER2, IFI16, IFITM2, IFITM3, IGFBP7, IGLL1, IGSF6, IL10RA, IL1B, ILK, IMPDH2, IQGAP1, IRF8, ISG20, ISYNA1, ITGA2B, ITGAM, ITGB2, ITM2A, ITM2B, ITM2C, IVNS1ABP, JAML, JCHAIN, JTB, JUN, JUNB, KLF2, KLF6, KMT2E, KPNB1, KTN1, LAIR1, LAMTOR2, LAMTOR4, LAMTOR5, LAPTM4A, LAPTM5, LARP7, LASP1, LAT2, LCN2, LCP1, LDHB, LEPROT, LGALS1, LGALS3, LGALS9, LGMN, LILRA5, LILRB1, LILRB2, LILRB3, LIMD2, LIMS1, LIPA, LITAF, LMO2, LRRC25, LSM14A, LSM4, LSM5, LSM7, LSP1, LST1, LTA4H, LTAP1, LTB, LTF, LUC7L3, LY6E, LY86, LY96, LYN, LYZ, MAD2L1, MAGOH, MAP7, MAPK14, MAPRE2, MARCKS, MAX, MBOAT7, MCEMP1, MCFD2, MCL1, MCM3, MCM4, MCM7, MDH2, MEF2C, METTL9, MFF, MFSD1, MGAM, MGAT1, MGLL, MGST1, MGST2, MGST3, MICOS10, MIEN1, MIF, MINPP1, MMP8, MMP9, MMRN1, MNDA, MOB1A, MPC2, MPEG1, MPIG6B, MPO, MPP1, MPST, MRPL14, MRPL3, MRPL33, MRPL37, MRPL51, MRPL52, MRPS11, MRPS12, MRPS15, MRPS18C, MRPS33, MRPS34, MRPS7, MS4A1, MS4A2, MS4A3, MS4A6A, MS4A7, MSRB1, MSRB3, MT-ATP8, MT-ND5, MT-ND6, MT2A, MTF2, MTPN, MVP, MXD1, MYADM, MYC, MYD88, MYDGF, MYH9, MYL12A, MYL6, MYO1F, MZB1, MZT2B, N4BP2L2, NAA38, NAAA, NAGK, NAMPT, NAP1L1, NASP, NBDY, NCF2, NCF4, NCOA4, NCOA7, NDUFAF3, NDUFB2, NDUFB7, NDUFB9, NDUFS8, NFKBIA, NFKBIZ, NINJ1, NIPSNAP2, NIPSNAP3A, NKG7, NME1, NME4, NMI, NOP56, NOP58, NPC2, NPM1, NR4A1, NT5C3A, NUCB2, NUCKS1, NUCLEOLIN, NUDC, NUDT1, NUSAP1, OAZ1, OAZ2, OLFM4, ORM1, OS9, OST4, OXA1L, P2RY13, P4HB, PA2G4, PABPC1, PADI4, PAICS, PAPSS1, PARP1, PARP4, PARVB, PBXIP1, PCBD1, PCBP1, PCLAF, PCMT1, PCNA, PCNP, PDCD10, PDCD4, PDIA3, PDIA6, PDLIM1, PEBP1, PECAM1, PF4, PFDN4, PFKFB3, PFN1, PGD, PGK1, PGLYRP1, PGRMC1, PGS1, PILRA, PKIG, PKM, PLAC8, PLAUR, PLBD1, PLEK, PLP2, PLSCR1, PNISR, PNKD, PNN, POLD2, POLE3, POU2F2, PPA1, PPBP, PPIA, PPIB, PPIF, PPIG, PPIH, PPP1R15A, PPP1R18, PPT1, PRAM1, PRDX1, PRDX3, PRDX4, PRDX5, PRELID1, PRKACB, PRKCB, PROK2, PRPF40A, PRR13, PRRC2C, PRSS57, PRTN3, PSAP, PSMA4, PSMA7, PSMB9, PSMC1, PSMC3, PSMD14, PSMD6, PSME1, PSME2, PTAFR, PTGS1, PTPN6, PTPN7, PTPRC, PTPRE, PTRHD1, PTTG1, PTTG1IP, PYCARD, PYCR2, PYGL, QPCT, RAB11A, RAB13, RAB1A, RAB1B, RAB27A, RAB31, RAB7A, RABAC1, RAC2, RAD21, RALB, RAN, RANBP1, RAP1B, RASGRP2, RBBP4, RBM17, RBM25, RBMX, RBX1, RDH11, RETN, REXO2, RFLNB, RGL4, RGS1, RGS10, RGS18, RGS19, RGS2, RHOA, RHOG, RHOH, RILPL2, RNASE2, RNASE3, RNASEH2A, RNASEH2B, RNASEH2C, RNASET2, RNF130, RNF149, RNH1, RNPS1, RPA2, RPA3, RPL14, RPL18, RPL18A, RPL22, RPL22L1, RPL23A, RPL29, RPL4, RPL6, RPN1, RPN2, RPS10, RPS2, RPS26, RPS4Y1, RPS5, RPS7, RPSA, RRM1, RRM2, RSRP1, RSU1, RTN3, RTN4, S100A10, S100A11, S100A12, S100A4, S100A6, S100A8, S100A9, S100P, SAE1, SAMHD1, SAMSN1, SARAF, SAT1, SCCPDH, SCPEP1, SDCBP, SDHD, SEC11A, SEC61B, SEC62, SELENOH, SELL, SELP, SELPLG, SEMA4D, SERBP1, SERF2, SERP1, SERPINA1, SERPINB1, SF3A3, SF3B1, SF3B5, SFPQ, SGK1, SH3BGRL, SH3BGRL3, SH3GLB1, SHKBP1, SIRPA, SIVA1, SKAP2, SLA, SLC11A1, SLC25A39, SLC2A3, SLC2A5, SLC39A3, SLC40A1, SLC44A2, SLC7A7, SLIRP, SMARCD2, SMC4, SMDT1, SMIM24, SMIM26, SMIM30, SNAP23, SNCA, SNRPA1, SNRPB, SNRPB2, SNRPC, SNRPD1, SNRPE, SNRPF, SNRPG, SNU13, SNX3, SNX5, SOD2, SON, SORL1, SOX4, SP100, SPARC, SPIB, SPINK2, SPINT2, SPN, SPTLC2, SQOR, SQSTM1, SRGN, SRI, SRP14, SRP9, SRRM1, SRSF1, SRSF11, SRSF2, SRSF3, SRSF5, SRSF7, SSB, SSR2, SSR4, SSRP1, STARD3NL, STK17B, STMN1, STMP1, STOM, STOML2, STXBP2, SUCLG1, SULT1A1, SUMO2, SUMO3, SVIP, SYNGR1, SYNGR2, TAF1D, TAF9, TAGLN2, TALDO1, TBCB, TBXAS1, TCEAL4, TCEAL9, TCL1A, TCN1, TCP1, TGFBI, THEMIS2, THOC2, TIMP1, TK1, TKT, TLN1, TM4SF1, TMA7, TMBIM1, TMBIM6, TMED3, TMED9, TMEM147, TMEM14B, TMEM14C, TMEM176A, TMEM176B, TMEM258, TMEM50A, TMPO, TNFRSF1B, TNFSF10, TNFSF13B, TNIP1, TOMM7, TOP2A, TPI1, TPM1, TPM4, TPRKB, TPSB2, TRA2B, TRAM1, TRAPPC6A, TSC22D1, TSC22D3, TSPAN2, TSPAN32, TSPO, TTC27, TUBA1A, TUBA1B, TUBA1C, TUBA4A, TUBB, TUBB4B, TXN, TXNIP, TYMP, TYMS, TYROBP, U2SURP, UBA52, UBC, UBE2C, UBE2E3, UBE2F, UBE2I, UBE2N, UCP2, UNG, UPF2, UPP1, UQCR11, UQCRQ, UROD, USP1, VAMP2, VAMP8, VAT1, VCAN, VCL, VDAC1, VDAC3, VIM, VMP1, VNN1, VNN2, VSIR, WARS1, WDR1, WDR83OS, WSB1, XBP1, YARS1, YIF1B, YPEL5, YWHAB, YWHAE, YWHAQ, YWHAZ, ZC3H13, ZDHHC19, ZFAND5, ZFP36, ZFP36L2, ZNF22, ZWINT, ZYX

Column: 41421_2018_59_MOESM5_ESM.xlsx-Control-Unnamed_0
Caption: expression of ITGA2B (CD41), PLEK and PF4. More data are displayed in Supplementary Table **S4**  Supplementary information, Table S4
Genes (70): ANXA1, ARPC1A, ASAH1, ATP1B3, ATP5F1E, ATP5MC2, ATP6V1F, ATRX, CALR, CAMLG, CAT, CCT8, CD63, CD99, CIRSR, CLTA, COX6B1, CSTB, CTSA, CTSF, EIF3H, FTH1, GNG5, GYPC, HHEX, HINT1, HLA-DMA, HLA-DRA, HMGA1, HSD17B11, LAGE3, LAT2, LSS, MACROH2A1, MCFD2, MCM6, MGLL, MGST1, MT-CO2, N4BP2L2, NCOA4, NDUFB9, NFE2, NHP2, NPC2, NUCB2, PCNP, PLEKHJ1, PPP1CC, PRSS57, RNF24, RTN2, RTRAF, S100A6, SERPINB1, SMIM12, SOD1, SOX4, SPAG7, SRGN, TKT, TMBIM4, TMED3, TNIP2, TPSB2, TUBB, TYROBP, VAMP2, VAMP8, ZFP36L2

Column: 41421_2018_59_MOESM5_ESM.xlsx-Control-gene
Caption: expression of ITGA2B (CD41), PLEK and PF4. More data are displayed in Supplementary Table **S4**  Supplementary information, Table S4
Genes (123): ACTB, ANXA1, APOBEC3C, ARPC1A, ARPC2, ASAH1, ATP1B3, ATP5F1A, ATP5F1B, ATP5F1E, ATP5MC2, ATP6V1F, ATRX, BTG1, CALM1, CALR, CAMLG, CAT, CCT8, CD52, CD63, CD74, CD79A, CD79B, CD83, CD99, CIRSR, CLTA, COX6B1, COX7C, COXFA4, CSTB, CTSA, CTSF, DYNLL1, EEF1A1, EIF3H, FTH1, GNG5, GSTO1, GYPC, HCLS1, HERPUD1, HHEX, HIGD2A, HINT1, HLA-A, HLA-B, HLA-DMA, HLA-DQA1, HLA-DRA, HLA-DRB1, HLA-DRB5, HMGA1, HNRNPDL, HSD17B11, HSP90AB1, ID3, IDI1, LAGE3, LAMTOR5, LAT2, LSP1, LSS, MACROH2A1, MCFD2, MCM6, MGLL, MGST1, MS4A1, MT-CO2, MYL6, N4BP2L2, NCOA4, NDUFB2, NDUFB9, NFE2, NHP2, NPC2, NUCB2, PCNP, PKM, PLEKHJ1, POU2F2, PPP1CC, PRDX1, PRSS57, PSMB6, PSME2, RAN, RNF24, RPL23, RPL28, RPL6, RPL8, RPS26, RPSA, RTN2, RTRAF, S100A6, SEC62, SERPINB1, SMIM12, SNRPB, SNU13, SOD1, SOX4, SPAG7, SRGN, SRSF2, SSBP1, SYNGR2, TKT, TMBIM4, TMED3, TNIP2, TPSB2, TUBB, TYROBP, VAMP2, VAMP8, YWHAZ, ZFP36L2

Column: 41421_2018_59_MOESM5_ESM.xlsx-CFO-Unnamed_0
Caption: expression of ITGA2B (CD41), PLEK and PF4. More data are displayed in Supplementary Table **S4**  Supplementary information, Table S4
Genes (101): ACTB, ANXA11, ATP1B3, ATP5F1C, ATP5F1E, ATP5MC2, ATP5MJ, BEX3, BTG1, C12orf57, CA2, CALM2, CALR, CAPG, CD99, CDKN1A, CFD, COMMD6, COX5B, COX7A2, COXFA4, CTSD, CXCR4, DAD1, DAZAP2, DDIT4, EID1, EMP3, ENO1, EVI2B, FADS2, FCER1A, FHL2, GATA1, GATA2, GBP4, GNAS, GRN, GSTO1, H2AZ1, HBD, HDC, HLA-DRA, HLA-E, HMGB1, HMGCS1, IFITM3, IMP3, LAPTM5, LCP1, LDHA, LITAF, LMO4, MFSD1, MRPS6, MSN, MYL12A, NAA38, NACA, NDUFA11, NDUFA12, NDUFB6, OST4, PCLAF, PCNA, PLAC8, PNN, PPIA, PRDX1, RAB7A, RAC1, RAP1B, RNASE2, RNF130, ROMO1, RPL14, RPS26, S100A11, SAT1, SDCBP, SERPINB1, SLC38A2, SLC40A1, SLC44A1, SNRPG, STMN1, TAGLN2, TCEAL9, THBS1, TIMP1, TMBIM1, TPI1, TPM4, TRMT112, TSC22D1, TUBA1B, TUBA1C, TYMS, UQCRQ, VAMP8, VAT1

Column: 41421_2018_59_MOESM5_ESM.xlsx-CFO-gene
Caption: expression of ITGA2B (CD41), PLEK and PF4. More data are displayed in Supplementary Table **S4**  Supplementary information, Table S4
Genes (122): ACTB, ANXA1, ASAH1, ATP1B3, ATP5F1C, ATP5F1E, ATP5MC2, ATP5MJ, BEX3, BTG1, C12orf57, CA2, CALM2, CALR, CAPG, CD74, CD99, CDKN1A, CFD, COMMD6, COX5B, COX7A2, COXFA4, CST7, CTSD, CXCR4, DAD1, DAZAP2, DDIT4, EID1, EMP3, ENO1, EVI2B, FADS2, FCER1A, FHL2, GATA1, GATA2, GBP4, GNAS, GRN, GSTO1, GYPC, H2AZ1, HBD, HDC, HLA-DRA, HLA-E, HMGB1, HMGCS1, IFITM3, IGFBP7, IMP3, LAPTM5, LCP1, LDHA, LGALS1, LITAF, LMO4, MFSD1, MGST1, MRPS6, MSN, MYL12A, NAA38, NACA, NDUFA11, NDUFA12, NDUFB6, NDUFB9, NUCB2, OST4, P4HB, PCLAF, PCNA, PLAC8, PLIN2, PNN, PPIA, PRDX1, PRSS57, RAB7A, RAC1, RACK1, RAP1B, RNASE2, RNF130, ROMO1, RPL14, RPS26, S100A11, SAT1, SDCBP, SELL, SERPINB1, SLC38A2, SLC40A1, SLC44A1, SMIM24, SNRPG, SOX4, SRGN, STMN1, TAGLN2, TCEAL9, THBS1, TIMP1, TMBIM1, TMSB10, TPI1, TPM4, TPSB2, TRMT112, TSC22D1, TUBA1B, TUBA1C, TYMS, TYROBP, UQCRQ, VAMP8, VAT1, ZFP36L2

Column: 41421_2018_59_MOESM5_ESM.xlsx-Cytokines-Unnamed_0
Caption: expression of ITGA2B (CD41), PLEK and PF4. More data are displayed in Supplementary Table **S4**  Supplementary information, Table S4
Genes (608): ABCC4, ABHD4, ABI1, ABRACL, ACADVL, ACAP1, ACAT2, ACLY, ACRBP, ACSS2, ACTN1, ACTN4, ADAM10, ADRM1, AGPAT2, AGTRAP, AKAP19, AKR1B1, AKR1C1, ALDH1A1, ALDOA, ALKBH7, ALOX5AP, AMD1, ANAPC11, ANAPC13, ANP32B, ANPEP, ANXA11, ANXA13, AP1B1, AP2S1, APLP2, APOC1, ARHGAP18, ARHGAP9, ARL6IP5, ARLN, ARMH1, ARRB2, ASF1B, ASRGL1, ATP2C1, ATP5F1E, ATP5MJ, ATP6AP1, ATP6V1E1, AURKB, AZU1, BCAT1, BCL2L12, BEX4, BNIP2, BST2, BTG1, BTK, C12orf75, C14orf119, C3AR1, CALR, CAMK1, CAP1, CAPN11, CAVIN1, CAVIN2, CCNB1, CCNB2, CCND3, CD151, CD164, CD33, CD37, CD46, CD47, CD53, CD55, CD63, CD84, CD93, CDC20, CDK1, CDKN1A, CDKN2D, CDKN3, CFD, CHST12, CITED2, CKLF, CKS1B, CKS2, CLC, CLIC1, CLK1, CLU, CMAS, CMIP, CMTM5, CNIH1, CNPY3, CNRIP1, COASY, COMMD6, COPS6, COPZ1, COQ7, COTL1, COX7B, COX8A, COXFA4, CPPED1, CPVL, CRHBP, CSF2RB, CSF3R, CST3, CTDSPL, CTNNA1, CTNNBL1, CTR9, CTSA, CTSB, CTSG, CXCR4, CYB5R3, CYTIP, DAAM1, DAD1, DCAF7, DDAH2, DDIT4, DDOST, DDX21, DDX5, DHCR7, DMTN, DNAJB11, DNAJB6, DNAJC15, DNAJC2, DOK2, DTYMK, DUT, EAPP, EIF3H, EIF3J, EIF4G3, EIF5A, EIF5A2, ELANE, ELOVL7, EMC3, EMC7, EMD, ENO1, ENSA, ENY2, ESAM, ESYT1, ETS2, F13A1, F2R, F2RL2, FABP5, FADS1, FADS2, FAM162A, FAM177A1, FBXO7, FCER1A, FCER1G, FCGR2A, FDFT1, FDPS, FEN1, FERMT3, FHL2, FKBP14, FKBP2, FLI1, FLNA, FUS, FYB1, G3BP2, G6PC3, G6PD, GABARAPL2, GATA1, GATA2, GCLM, GFI1B, GGCT, GGH, GHITM, GLA, GLRX, GMPR, GNG5, GNS, GP1BA, GP6, GP9, GPX1, GRN, GSN, GSTO1, GTF2H5, GUCY1B1, GUSB, H1-0, H2AC6, H2AJ, H2AZ1, HACD1, HACD4, HAT1, HBD, HCST, HDC, HDGF, HGD, HIGD1A, HINT2, HLA-B, HLA-DRA, HLA-E, HMGB1, HMGB2, HMGCS1, HMGN1, HNRNPA3, HNRNPD, HNRNPR, HPGD, HPSE, HSD17B11, HSD17B12, HSD17B4, HSP90AA1, HSP90B1, HSPA1A, HSPA5, ICAM2, ICAM3, ID2, IER2, IFI27L2, IFI6, IFITM3, IFT25, IGLL1, IL1B, INKA1, INSIG1, ISCA1, ISG15, ITGA2B, ITGAE, ITM2C, JKAMP, JPT1, KCNAB2, KEAP1, KLF1, KLF11, KLRD1, KPNA2, LAIR1, LAMP2, LAMTOR1, LAPTM4A, LAPTM4B, LCP2, LDHA, LGALS14, LGALS9, LIPA, LITAF, LMNA, LMO4, LPAR5, LRPAP1, LRRFIP1, LRRFIP2, LSM3, LSM5, LSS, LTBP1, LXN, LY6E, LYZ, LZIC, MACROH2A1, MAD2L1, MAGED2, MANF, MAP1LC3B, MAP7, MAX, MBOAT7, MCUR1, ME1, MEF2C, MEST, MFNG, MFSD1, MGLL, MGST1, MINPP1, MKKS, MLC1, MMRN1, MORF4L2, MPG, MPIG6B, MPO, MRPL52, MS4A2, MSMO1, MT-ND2, MTHFD2L, MTPN, MYB, MYDGF, MYH9, MYLK, NBDY, NCOA4, NDRG2, NDUFB4, NDUFB8, NDUFC2, NDUFS6, NEK6, NFE2, NFKBIA, NKG7, NPM1, NPW, NRDC, NRGN, NSDHL, NTRK1, NUCB1, NUCKS1, NUDT1, NUSAP1, OAZ1, OCIAD2, OGFOD1, OST4, P2RX1, PAFAH1B3, PAM, PCBP1, PCLAF, PCNA, PCNP, PDCD4, PDIA3, PDLIM1, PECAM1, PEPD, PIM1, PIP4P2, PKIG, PKM, PLAC8, PLD3, PLEK, PLIN2, PNN, PNP, POMP, PPBP, PPHLN1, PPIB, PPIF, PPP1R14A, PPP1R15A, PRDX2, PRDX4, PRELID1, PRKACB, PRKAR1A, PROS1, PRSS23, PRTN3, PSAP, PSMA2, PSMA4, PSMA5, PSMA7, PSMB1, PSMB2, PSMB3, PSMB5, PSMB6, PSMC1, PSMC3, PSMC4, PSMC5, PSMC6, PSMD11, PSMD14, PSMD3, PSMD8, PSTPIP2, PTGES3, PTGS1, PTPN6, PTPN7, PTTG1, PYCARD, QPRT, RAB10, RAB13, RAB1A, RAB27B, RAB32, RAB33A, RAB37, RAB7A, RABGAP1L, RAD23B, RAMP1, RAN, RASGRP2, RBX1, RGS10, RGS18, RHAG, RHBDD2, RHEX, RHOF, RHOG, RILPL2, RNASE2, RNASE3, RNASEH2C, RNASET2, RNF130, RNF145, RPA2, RPA3, RPL18A, RPL22, RPL22L1, RPL23, RPL29, RPL35, RPL37, RPL39, RPL4, RPL7A, RPL8, RPS21, RPS5, RPS7, RPSA2, RRM2, RSL1D1, RSU1, RTN4, RUFY1, S100A10, S100A11, S100A6, SAMSN1, SC5D, SCD, SCD5, SDCBP, SEC61A1, SEC61B, SELENOT, SELP, SERINC3, SERPINB11, SERPINB13, SERPINE2, SERPINI1, SFXN1, SH3BGRL, SH3BP5, SKA2, SKAP2, SLA, SLC16A3, SLC18A2, SLC1A5, SLC2A3, SLC30A5, SLC35B1, SLC35B4, SLC37A1, SLC40A1, SLC44A1, SLC50A1, SLC75A1, SLC7A3, SLIRP, SMC4, SMIM31, SMIM32, SMYD3, SNCA, SNRPB, SNRPE, SNRPG, SNX3, SNX5, SOD1, SORL1, SPCS3, SPINK2, SPINT2, SQLE, SRD5A3, SRI, SSPN, SSR1, SSR3, STMN1, STOM, STXBP5, SUSD3, SYNGR1, SYTL4, TAGLN2, TAOK3, TBPL1, TBXAS1, TCEAL9, TECR, TENT5A, TERF2IP, TESC, TESPA1, TEX264, TFRC, TGFB1I1, THBS1, THOC2, TIMM17B, TIMP1, TK1, TLN1, TMA16, TMBIM1, TMBIM6, TMED10, TMEM123, TMEM147, TMEM165, TMEM167A, TMEM258, TMPO, TMSB10, TMSB15A, TNFAIP8, TPI1, TPM1, TPM4, TPP1, TPSAB1, TPSD1, TRAM1, TREML1, TSC22D3, TSPO, TSTD1, TTC27, TUBA1B, TUBA1C, TUBA4A, TUBB, TUBB4B, TUBGCP4, TWSG1, TXNIP, TYMS, TYROBP, UBC, UBE2C, UBE2D2, UBE2K, UBE2T, UFD1, UQCR10, UQCRH, UROS, VAMP8, VASH1, VASP, VAT1, VCL, VDAC3, VWA5A, WDR11, WIPF1, XBP1, XPNPEP1, YIF1B, ZCCHC17, ZCRB1, ZFP36L1, ZWINT, ZYX

Column: 41421_2018_59_MOESM5_ESM.xlsx-Cytokines-gene
Caption: expression of ITGA2B (CD41), PLEK and PF4. More data are displayed in Supplementary Table **S4**  Supplementary information, Table S4
Genes (761): ABCC4, ABHD4, ABI1, ABRACL, ACADVL, ACAP1, ACAT2, ACLY, ACRBP, ACSS2, ACTN1, ACTN4, ACTR3, ADAM10, ADRM1, AGPAT2, AGTRAP, AIF1, AKAP19, AKR1B1, AKR1C1, ALDH1A1, ALDOA, ALKBH7, ALOX5AP, AMD1, ANAPC11, ANAPC13, ANP32B, ANPEP, ANXA1, ANXA7, AP1B1, AP2S1, APLP2, APOC1, ARF1, ARF4, ARHGAP18, ARHGAP9, ARL6IP5, ARLN, ARMH1, ARPC4, ARRB2, ASAH1, ASF1B, ASRGL1, ATP2C1, ATP5F1E, ATP5MJ, ATP5MK, ATP6AP1, ATP6V0E1, ATP6V1E1, AURKB, AZU1, BCAT1, BCL2L1, BEX3, BEX4, BIN2, BNIP2, BNIP3L, BRK1, BST2, BTG1, BTK, C12orf57, C12orf75, C14orf119, C3AR1, CALM1, CALR, CAMK1, CAMTA1, CAP1, CAPG, CAPN1, CAPZA2, CARD19, CAT, CAVIN1, CAVIN2, CCNB1, CCNB2, CCND3, CD151, CD164, CD33, CD34, CD37, CD44, CD46, CD47, CD52, CD53, CD55, CD59, CD63, CD74, CD82, CD84, CD9, CDC20, CDK1, CDKN1A, CDKN2D, CDKN3, CFD, CFL1, CHMP2A, CHST12, CITED2, CKLF, CKS1B, CKS2, CLC, CLEC11A, CLIC1, CLK1, CLU, CMAS, CMIP, CMTM5, CMTM6, CNIH1, CNPY3, CNRIP1, COASY, COMMD6, COPS6, COPZ1, CORO1C, COTL1, COX17, COX7A2, COX7B, COX8A, COXFA4, CPA3, CPPED1, CPVL, CRHBP, CSF2RB, CSF3R, CST3, CST7, CTDSPL, CTNNA1, CTNNBL1, CTR9, CTSA, CTSB, CTSG, CXCR4, CYB5R3, CYTIP, CYTL1, DAAM1, DAD1, DBI, DCAF7, DDAH2, DDIT4, DDOST, DDX21, DDX5, DECR1, DGUOK, DHCR7, DMTN, DNAJB11, DNAJB6, DNAJC15, DNAJC2, DOK2, DRAM1, DSTN, DTYMK, DUSP23, DUT, DYNLRB1, DYNLT1, EEF1B2, EEF2, EIF2AK1, EIF3H, EIF3J, EIF4G3, EIF5A, ELANE, ELOC, ELOVL1, ELOVL7, EMC3, EMC7, EMD, EMP3, ENO1, ENSA, ENY2, ERG28, ESAM, ESYT1, ETS2, F13A1, F2R, F2RL2, FABP5, FADS1, FADS2, FAM162A, FAM177A1, FBXO7, FCER1A, FCER1G, FCGR2A, FDFT1, FDPS, FEN1, FERMT3, FHL2, FKBP2, FLI1, FLNA, FUS, FYB1, G3BP2, G6PC3, G6PD, GABARAPL2, GATA1, GATA2, GCLM, GCSAML, GFI1B, GGCT, GGH, GHITM, GLA, GLRX, GLUL, GMPR, GNG11, GNG5, GNS, GP1BA, GP6, GP9, GPX1, GRN, GSN, GSTO1, GSTP1, GTF2H5, GUCY1B1, GUSB, GYPC, H1-0, H2AC6, H2AJ, H2AZ1, H3-3A, HACD1, HACD4, HAT1, HBD, HCST, HDC, HDGF, HGD, HIGD1A, HINT1, HINT2, HLA-A, HLA-B, HLA-DMA, HLA-DPA1, HLA-DPB1, HLA-DRA, HLA-DRB1, HLA-E, HMGB1, HMGB2, HMGCS1, HMGN1, HMGN2, HMGN3, HNRNPA3, HNRNPD, HNRNPR, HPGD, HPGDS, HPSE, HSD17B11, HSD17B12, HSD17B4, HSP90AA1, HSP90B1, HSPA1A, HSPA5, HSPB1, ICAM2, ICAM3, ID2, IER2, IFI27L2, IFI6, IFITM3, IGFBP7, IGLL1, IL1B, IL2RG, ILK, INKA1, INSIG1, ISCA1, ISG15, ITGA2B, ITGAE, ITM2A, ITM2B, ITM2C, JKAMP, JPT1, KCNAB2, KEAP1, KLF1, KPNA2, LAIR1, LAMP2, LAMTOR1, LAPTM4A, LAPTM4B, LAPTM5, LCP1, LCP2, LDHA, LEPROT, LGALS1, LGALS9, LIMD2, LIMS1, LIPA, LITAF, LMNA, LMO4, LPAR5, LRPAP1, LRRFIP1, LRRFIP2, LSM3, LSM5, LSS, LTBP1, LXN, LY6E, LYPLA1, LYZ, LZIC, MACROH2A1, MAD2L1, MAGED2, MANF, MAP1LC3B, MAP7, MAPRE2, MAX, MBOAT7, MCUR1, ME1, MEF2C, MEST, MFF, MFNG, MFSD1, MGLL, MGST1, MINPP1, MKKS, MLC1, MMRN1, MORF4L2, MPG, MPIG6B, MPO, MPP1, MRPL33, MRPL52, MS4A2, MSMO1, MT-ND2, MTHFD2L, MTPN, MYB, MYC, MYDGF, MYH9, MYL12A, MYL6, MYLK, NAA38, NAP1L1, NBDY, NCOA4, NDRG2, NDUFB4, NDUFB8, NDUFB9, NDUFC1, NDUFC2, NDUFS5, NDUFS6, NEK6, NFE2, NFKBIA, NFU1, NKG7, NOP53, NPC2, NPM1, NPW, NRDC, NRGN, NSDHL, NT5C3A, NTRK1, NUCB1, NUCB2, NUCKS1, NUDT1, NUDT21, NUSAP1, OAZ1, OCIAD2, OGFOD1, OST4, P2RX1, P4HB, PABPC1, PAFAH1B3, PAM, PCBP1, PCLAF, PCNA, PCNP, PDCD10, PDCD4, PDIA3, PDLIM1, PECAM1, PEPD, PF4, PFDN5, PFN1, PIM1, PIP4P2, PKIG, PKM, PLAC8, PLD3, PLEK, PLIN2, PNN, PNP, POMP, PPBP, PPHLN1, PPIB, PPIF, PPP1R14A, PPP1R15A, PPP1R18, PRDX2, PRDX4, PRELID1, PRKACB, PRKAR1A, PROS1, PRSS23, PRSS57, PRTN3, PSAP, PSMA2, PSMA4, PSMA5, PSMA7, PSMB1, PSMB2, PSMB3, PSMB5, PSMB6, PSMC1, PSMC2, PSMC3, PSMC4, PSMC5, PSMC6, PSMD11, PSMD14, PSMD3, PSMD6, PSMD7, PSMD8, PSTPIP2, PTGES3, PTGS1, PTPN6, PTPN7, PTTG1, PYCARD, QPRT, RAB10, RAB11A, RAB13, RAB1A, RAB27B, RAB32, RAB33A, RAB37, RAB7A, RABGAP1L, RAC1, RAC2, RAD23B, RALB, RAMP1, RAN, RAP1B, RASGRP2, RBX1, RDH11, REEP5, RGS10, RGS18, RHAG, RHBDD2, RHEX, RHOC, RHOF, RHOG, RILPL2, RNASE2, RNASE3, RNASEH2C, RNASET2, RNF130, RNF145, RPA2, RPA3, RPL10A, RPL14, RPL18A, RPL22, RPL22L1, RPL23, RPL23A, RPL27, RPL29, RPL35, RPL37, RPL38, RPL39, RPL4, RPL7A, RPL8, RPL9, RPS10, RPS19BP1, RPS2, RPS21, RPS25, RPS5, RPS7, RPSA, RRM2, RSL1D1, RSU1, RTN4, RUFY1, S100A10, S100A11, S100A6, SAMSN1, SARAF, SAT1, SC5D, SCD, SDCBP, SEC61A1, SEC61B, SEC61G, SELENOK, SELENOT, SELL, SELP, SERF2, SERINC3, SERPINB1, SERPINE2, SERPINI1, SFT2D1, SFXN1, SH3BGRL, SH3BP5, SIVA1, SKA2, SKAP2, SLA, SLC16A3, SLC18A2, SLC1A5, SLC2A3, SLC30A5, SLC35B1, SLC35B4, SLC37A1, SLC38A2, SLC40A1, SLC43A3, SLC44A1, SLC50A1, SLC75A1, SLIRP, SMC4, SMIM24, SMIM3, SMYD3, SNAP23, SNCA, SNRPB, SNRPE, SNRPG, SNW1, SNX3, SNX5, SOD1, SOD2, SORL1, SOX4, SPARC, SPCS3, SPINK2, SPINT2, SPN, SQLE, SQSTM1, SRD5A3, SRGN, SRI, SRP14, SSR1, SSR3, STING1, STMN1, STOM, STXBP2, STXBP5, SUB1, SUSD3, SVIP, SYNGR1, SYNGR2, SYTL4, TAGLN2, TAOK3, TBPL1, TBXAS1, TCEAL9, TECR, TENT5A, TERF2IP, TESC, TESPA1, TEX264, TFRC, TGFB1I1, THBS1, THOC2, TIMM17A, TIMM17B, TIMP1, TK1, TLN1, TM7SF2, TMA16, TMBIM1, TMBIM6, TMED10, TMEM123, TMEM147, TMEM165, TMEM167A, TMEM258, TMEM50A, TMPO, TMSB10, TMSB15A, TNFAIP8, TPI1, TPM1, TPM4, TPP1, TPSAB1, TPSB2, TPSD1, TPST2, TRAM1, TREML1, TSC22D1, TSC22D3, TSPO, TSTD1, TTC27, TUBA1A, TUBA1B, TUBA1C, TUBA4A, TUBB, TUBB1, TUBB4B, TUBGCP4, TWSG1, TXNIP, TXNL1, TYMS, TYROBP, UBC, UBE2C, UBE2F, UBE2K, UBE2L3, UBE2T, UFD1, UQCR10, UQCR11, UQCRH, UROS, VAMP8, VASH1, VASP, VAT1, VCL, VCP, VDAC3, VIM, VPS28, VWA5A, WBP2, WDR1, WIPF1, XBP1, XPNPEP1, YIF1B, ZCCHC17, ZCRB1, ZFP36L1, ZFP36L2, ZWINT, ZYX

Column: 41421_2018_59_MOESM5_ESM.xlsx-CFO_Ck-Unnamed_0
Caption: expression of ITGA2B (CD41), PLEK and PF4. More data are displayed in Supplementary Table **S4**  Supplementary information, Table S4
Genes (378): ABRACL, ACAT1, ACAT2, ACTN1, AIF1, AKR1C1, ALDH1A1, ANP32B, ANXA11, ANXA13, ANXA5, AP1S1, AQP2, ARPC1B, ARRB2, ASRGL1, ATP1B3, ATP5MJ, ATP6V0E1, ATP6V1B2, AVP, BBLN, BEX4, BOLA3, BRIX1, BST2, BTF3, BTG1, BZW1, C1QBP, C1orf162, CALM3, CALR, CAP1, CAPG, CARD19, CAVIN2, CCDC85B, CCT3, CD33, CD34, CD36, CD37, CD44, CD52, CD53, CD55, CD63, CD74, CD82, CDK2AP2, CENPW, CHCHD2, CKLF, CLCN3, CLIC1, CLPP, CLU, CMAS, CMTM5, CMTM6, CNIH1, COMMD6, COMT, COPS8, CORO1C, CREG1, CSF2RB, CSF3R, CST7, CTNNA1, CTNNBL1, CTSA, CTSC, CXCR4, CYCS, CYTIP, CYTL1, DBI, DCXR, DDIT4, DECR1, DERL2, DNAJB11, DNAJC1, DNAJC19, DUSP23, DYNLT1, EBP, EEF1D, EEF2, EGFL7, EIF3I, EIF4EBP1, EIF5A, EMC3, EMD, ENO1, ERH, ESAM, EXOSC8, F2R, FADS1, FAM162A, FBXO7, FCER1G, FDX1, FHL2, FLNA, FLOT1, FUCA2, FXN, G6PD, GADD45GIP1, GATA2, GCSAML, GFI1B, GLA, GLB1, GMPR, GNAS, GNS, GP9, GRB2, GSN, GSTO1, GSTP1, GUSB, H1-0, H2AZ1, HADHB, HBA1, HBA2, HCST, HEXB, HEY1, HHEX, HINT2, HLA-DMA, HLA-DPA1, HLA-DPB1, HLA-DRA, HMGA1, HMGB2, HMGN1, HNRNPA1, HNRNPA3, HNRNPD, HNRNPU, HPGDS, HSD17B10, HSPA5, HSPE1, IER2, IFITM2, IGFBP7, IGLL1, IL1B, IL2RG, IL33R, INKA1, ISCU, ISOC1, ITM2A, ITM2B, ITM2C, KIT, KLF1, KLF11, KRT1, LAMTOR1, LAPTM4A, LAPTM5, LAT2, LCP1, LGALS1, LGALS9, LIMS1, LITAF, LMNA, LMO2, LMO4, LPAR5, LXN, LY6E, LYPLA1, MANF, MBOAT7, MCFD2, MEF2C, MEST, MFNG, MFSD1, MGLL, MGST1, MIF, MPEG1, MPG, MPO, MRPL37, MRPS25, MRPS6, MT-ND1, MT-ND2, MT-ND3, MYC, NASP, NCAPG2, NCOA4, NDFIP1, NDRG2, NDUFA12, NDUFB4, NDUFS6, NEU1, NFE2, NFKBIA, NME1, NOL7, NOP16, NOP53, NPC2, NT5C3A, NTRK1, NTS, OAT, OSBPL6, PA2G4, PABPC1, PAICS, PCNA, PDCD5, PDHB, PDLIM1, PEPD, PF4, PHB1, PKIG, PLAC8, PLEK, PLP2, PLPP1, PMP22, PNP, POLD2, POLR1F, POLR2L, PPA2, PPIF, PPP1R15A, PPT1, PRDX1, PRDX2, PRDX6, PRKAR1A, PRSS57, PSAP, PSMB7, PSMB8, PSMD1, PSMD11, PSMD6, PSTPIP2, PTPN6, PTTG1, PTTG1IP, PYCR2, RAB11A, RAC2, RALB, RANBP1, REEP5, REXO2, RGS10, RHAG, RHBDD2, RHEX, RNASE2, RNASET2, RNF145, RNH1, RPL11, RPL23A, RPL27A, RPL28, RPL30, RPL36, RPL36A, RPL39, RPL6, RPLP2, RPS11, RPS13, RPS15A, RPS27, RPS28, RPS9, RPSA, RRN3, RSRP1, RUFY1, S100A6, SAMSN1, SAT1, SCAND1, SDCBP, SDCBP2, SEC11C, SELENOT, SERPINB1, SERPINB11, SERPINE2, SFT2D1, SH2D2A, SHMT2, SLC18A2, SLC25A5, SLC2A3, SLC30A5, SLC37A1, SLC3A2, SLC40A1, SLC43A3, SLC44A1, SLC45A3, SLC7A4, SLIRP, SMIM24, SMYD3, SNUPN, SPINK2, SSR4, STARD3NL, STOM, SVIP, SYNGR1, SYNGR2, SYTL4, TFRC, THBS1, TIMP1, TK1, TKT, TM7SF3, TMED9, TMEM123, TMEM14C, TMEM167A, TMEM50A, TNFAIP8, TNFRSF12A, TOMM22, TPM1, TPM4, TPSB2, TPST2, TPT1, TRAM1, TSC22D1, TUBA1A, TUBA4A, TYROBP, UCHL3, UCP2, UQCRH, VAMP8, VAT1, VBP1, VIM, VKORC1, VMA22, VWA5A, WDR11, WDR18, XBP1, ZFP36L1, ZNF22, ZYX

Column: 41421_2018_59_MOESM5_ESM.xlsx-CFO_Ck-gene
Caption: expression of ITGA2B (CD41), PLEK and PF4. More data are displayed in Supplementary Table **S4**  Supplementary information, Table S4
Genes (483): ABRACL, ACAT1, ACAT2, ACTN1, AIF1, AKR1C1, ALDH1A1, ALDOA, ALOX5AP, ANP32B, ANXA1, ANXA2, ANXA5, AP1S1, APMAP, APOC1, AQP2, ARPC1B, ARRB2, ASAH1, ASRGL1, ATP1B3, ATP5F1E, ATP5MC1, ATP5MJ, ATP6V0E1, ATP6V1B2, AVP, BBLN, BEX3, BEX4, BLVRB, BOLA3, BRIX1, BRK1, BSG, BST2, BTF3, BTG1, BZW1, C1QBP, C1orf162, CA2, CACYBP, CALM1, CALM3, CALR, CAP1, CAPG, CAPZA2, CARD19, CAT, CAVIN2, CCDC85B, CCND3, CCT3, CCT5, CD33, CD34, CD36, CD37, CD44, CD52, CD53, CD55, CD59, CD63, CD74, CD82, CDK2AP2, CENPW, CHCHD2, CKLF, CKS2, CLC, CLEC11A, CLIC1, CLPP, CLU, CMAS, CMTM5, CMTM6, CNIH1, COMMD6, COMT, COPS8, CORO1C, COXFA4, CPA3, CREG1, CSF2RB, CSF3R, CST3, CST7, CTNNA1, CTNNBL1, CTSA, CTSB, CTSC, CTSD, CXCR4, CYCS, CYTIP, CYTL1, DAD1, DBI, DCXR, DDIT4, DECR1, DERL2, DNAJB11, DNAJC1, DNAJC19, DNPH1, DSTN, DUSP23, DYNLT1, EBP, EEF1B2, EEF1D, EEF2, EGFL7, EIF3I, EIF4E2, EIF4EBP1, EIF5A, EMC3, EMD, ENO1, ERH, ESAM, EXOSC8, F2R, FADS1, FADS2, FAM162A, FBXO7, FCER1A, FCER1G, FDX1, FERMT3, FHL2, FLNA, FLOT1, FUCA2, FXN, G6PD, GADD45GIP1, GATA1, GATA2, GCSAML, GFI1B, GLA, GLB1, GLUL, GMPR, GNAS, GNS, GP9, GRB2, GRN, GSN, GSTO1, GSTP1, GUSB, GYPC, H1-0, H2AZ1, H2AZ2, HADHB, HBA1, HBA2, HBB, HBD, HCST, HDC, HEXA, HEXB, HEY1, HHEX, HINT1, HINT2, HLA-B, HLA-C, HLA-DMA, HLA-DPA1, HLA-DPB1, HLA-DRA, HLA-DRB1, HLA-E, HMGA1, HMGB2, HMGN1, HNRNPA1, HNRNPA3, HNRNPD, HNRNPU, HPGD, HPGDS, HSD17B10, HSP90B1, HSPA5, HSPB1, HSPE1, ID2, IER2, IFITM2, IGFBP7, IGLL1, IL1B, IL2RG, IL33R, ILK, IMPDH2, INKA1, ISCU, ISOC1, ITGA2B, ITM2A, ITM2B, ITM2C, KIT, KLF1, KRT1, LAMP2, LAMTOR1, LAPTM4A, LAPTM5, LAT2, LCP1, LDHA, LGALS1, LGALS9, LIMS1, LITAF, LMNA, LMO2, LMO4, LPAR5, LXN, LY6E, LYPLA1, MANF, MBOAT7, MCFD2, MEF2C, MEST, MFNG, MFSD1, MGLL, MGST1, MIF, MINPP1, MPC2, MPG, MPO, MRPL37, MRPS25, MRPS6, MT-ND1, MT-ND2, MT-ND3, MYC, MYDGF, MYL12A, NAA38, NAP1L1, NASP, NCOA4, NDFIP1, NDRG2, NDUFA12, NDUFB4, NDUFS6, NEU1, NFE2, NFKBIA, NME1, NOL7, NOP16, NOP53, NPC2, NT5C3A, NTRK1, NTS, NUCB2, OAT, OSBPL6, P4HB, PA2G4, PABPC1, PAICS, PCLAF, PCNA, PDCD5, PDHB, PDLIM1, PEPD, PF4, PHB1, PKIG, PLAC8, PLD3, PLEK, PLIN2, PLP2, PLPP1, PMP22, PNP, POLD2, POLR1F, POLR2L, POMP, PPA2, PPIF, PPP1R15A, PPT1, PRDX1, PRDX2, PRDX4, PRDX6, PRKAR1A, PRSS57, PSAP, PSMA7, PSMB7, PSMB8, PSMD1, PSMD6, PSTPIP2, PTPN6, PTTG1, PTTG1IP, PYCR2, RAB11A, RAC2, RALB, RANBP1, RAP1B, REEP5, REXO2, RGS10, RHAG, RHBDD2, RHEX, RNASE2, RNASET2, RNF130, RNF145, RNH1, RPL10A, RPL11, RPL23A, RPL27A, RPL28, RPL30, RPL35A, RPL36, RPL36A, RPL39, RPL4, RPL5, RPL6, RPL7A, RPL9, RPLP2, RPS10, RPS11, RPS12, RPS13, RPS15A, RPS17, RPS2, RPS21, RPS23, RPS24, RPS25, RPS26, RPS28, RPS4X, RPS5, RPS8, RPS9, RPSA, RRN3, RSL1D1, RSRP1, RSU1, RUFY1, S100A11, S100A4, S100A6, SAMSN1, SAT1, SCAND1, SDCBP, SEC11C, SELENOK, SELENOT, SELL, SERBP1, SERPINB1, SERPINE2, SFT2D1, SH2D2A, SHMT2, SLC18A2, SLC25A5, SLC2A3, SLC30A5, SLC37A1, SLC39A3, SLC3A2, SLC40A1, SLC43A3, SLC44A1, SLC45A3, SLIRP, SMIM24, SMYD3, SNCA, SNUPN, SOD1, SOX4, SPINK2, SQSTM1, SRGN, SSR4, STARD3NL, STMP1, STOM, SVIP, SYNGR1, SYNGR2, SYTL4, TAGLN2, TCEAL9, TFRC, THBS1, TIMP1, TK1, TKT, TM7SF3, TMBIM6, TMED9, TMEM123, TMEM14C, TMEM167A, TMEM50A, TNFAIP8, TNFRSF12A, TOMM22, TPM1, TPM4, TPSAB1, TPSB2, TPST2, TPT1, TRAM1, TSC22D1, TUBA1A, TUBA4A, TYROBP, UBE2C, UCHL3, UCP2, UQCRH, UROD, VAMP8, VAPA, VAT1, VBP1, VIM, VKORC1, VMA22, VWA5A, WDR1, WDR18, XBP1, ZFP36L1, ZFP36L2, ZNF22, ZYX

Column: 41421_2018_59_MOESM3_ESM.xlsx-96_Primer_sequence-Gene
Caption: single-cell qRT-PCR assay using 96 genes selected from early human haematopoietic lineages (Supplementary Table **S2**)  Supplementary information, Table S2
Genes (95): ACTB, AHRR, AKT1, ANK1, ANPEP, CD14, CD19, CD27, CD33, CD34, CD36, CD38, CD3E, CD4, CD40, CD55, CD6, CD74, CD8A, CDK6, CEBPA, CREB1, CREB5, CSNK1A1, CTNNB1, CYP1B1, DKK1, EGR2, FCGR1A, FCN1, FOXO4, GABPA, GAPDH, GATA1, GATA2, GATA3, GP1BA, GSK3B, GYPB, HBB, HBQ1, HLA-DRA, HMGA2, HNMT, HOXA9, HOXB4, ID2, IFITM1, IKZF5, IL3RA, IL7R, IL9R, ITGA2B, ITGA6, ITGB3, JUN, KIT, KMT2A, LAT, LEF1, LMO4, LMO7, MEIS1, MME, MNDA, MRC2, NCAM1, NFE2, NFKB1, PBX1, PIK3CB, POU2AF1, POU5F1, PRKACA, PROCR, PROM1, RHCE, RORA, RXRA, SELL, SOX4, SOX5, SP1, SPI1, SPIB, SPTB, STAT4, SWAP70, TAL1, TCF3, TFRC, THY1, TLR2, TP53, TREM1
